Gene lists read by software from the paper's tables and supplementary files (Rummagene). Names were converted to human gene symbols, whatever the organism studied; row order is not kept.

Genes (36): ABCA4 ABCC6 ADAM9 AHI1 AIPL1 ALMS1 ARL6 ATXN7 BBS1 BBS10 BBS12 BBS2 BBS4 BBS5 BBS9 BEST1 C1QTNF5 CA4 CABP4 CACNA1F CACNA2D4 CC2D2A CDH23 CDHR1 CEP290 CERKL CFH CLN3 CLRN1 CNGA1 CNGB1 CNGB3 COL11A1 COL2A1 COL9A1 CRB1
Column: srep06936-s1.pdf-11-Gene
Caption: Supplementary InformationSupplementary File

Genes (42): ADGRV1 CRX DHDDS EFEMP1 ELOVL4 EYS FAM161A FLVCR1 FSCN2 GNAT1 GRK1 GRM6 GUCA1A GUCA1B GUCY2D HMCN1 IDH3B IMPDH1 IMPG2 INPP5E INVS IQCB1 JAG1 KCNJ13 KCNV2 KLHL7 LCA5 LRAT LRP5 MAK MERTK MKKS MKS1 MTTP MYO7A NPHP1 NPHP3 NPHP4 NR2E3 NRL PDZD7 WHRN
Column: srep06936-s1.pdf-12-Unnamed_1
Caption: Supplementary InformationSupplementary File

Genes (42): NYX OFD1 OPA1 OPA3 OTX2 PANK2 PAX2 PCDH15 PDE6A PDE6B PDE6C PDE6G PEX1 PEX2 PEX7 PHYH PITPNM3 PRCD PROM1 PRPF3 PRPF31 PRPF6 PRPF8 PRPH2 RAX2 RBP3 RD3 RDH12 RDH5 RGR RHO RIMS1 RLBP1 ROM1 RP1 RP1L1 RP2 RP9 RPE65 RPGR RPGRIP1 RPGRIP1L
Column: srep06936-s1.pdf-13-Unnamed_1
Caption: Supplementary InformationSupplementary File

Genes (23): SAG SDCCAG8 SEMA4A SLC24A1 SNRNP200 SPATA7 TIMM8A TIMP3 TMEM126A TOPORS TREX1 TRIM32 TRPM1 TTC8 TTPA TULP1 UNC119 USH1C USH1G USH2A VCAN WFS1 ZNF513
Column: srep06936-s1.pdf-14-Unnamed_1
Caption: Supplementary InformationSupplementary File

Genes (5): ADGRV1 RIMS1 RP1L1 RPGRIP1 WFS1
Column: srep06936-s1.pdf-15-Gene
Caption: Supplementary InformationSupplementary File

Genes (5): AHI1 AIPL1 ALMS1 ARL6 ATXN7
Column: srep06936-s1.pdf-19-Unnamed_2
Caption: Supplementary InformationSupplementary File

Genes (5): ATXN7 BBS1 BBS10 BBS12 BBS2
Column: srep06936-s1.pdf-20-Unnamed_2
Caption: Supplementary InformationSupplementary File

Genes (5): BBS9 BEST1 C1QTNF5 CA4 CABP4
Column: srep06936-s1.pdf-22-Unnamed_2
Caption: Supplementary InformationSupplementary File

Genes (6): ADGRV1 GRK1 GRM6 GUCA1A GUCA1B GUCY2D
Column: srep06936-s1.pdf-39-Unnamed_2
Caption: Supplementary InformationSupplementary File

Genes (7): JAG1 KCNJ13 KCNV2 KLHL7 LCA5 LRAT LRP5
Column: srep06936-s1.pdf-45-Unnamed_2
Caption: Supplementary InformationSupplementary File

Genes (5): NR2E3 NRL NYX OFD1 OPA1
Column: srep06936-s1.pdf-51-Unnamed_2
Caption: Supplementary InformationSupplementary File

Genes (6): OPA1 OPA3 OTX2 PANK2 PAX2 PCDH15
Column: srep06936-s1.pdf-52-Unnamed_2
Caption: Supplementary InformationSupplementary File

Genes (6): RD3 RDH12 RDH5 RGR RHO RIMS1
Column: srep06936-s1.pdf-62-Unnamed_2
Caption: Supplementary InformationSupplementary File

Genes (7): RIMS1 RLBP1 ROM1 RP1 RP1L1 RP2 RP9
Column: srep06936-s1.pdf-63-Unnamed_2
Caption: Supplementary InformationSupplementary File

Genes (8): SNRNP200 SPATA7 TIMM8A TIMP3 TMEM126A TOPORS TREX1 TRIM32
Column: srep06936-s1.pdf-68-Unnamed_2
Caption: Supplementary InformationSupplementary File

Paper: PMC4221781
